Paper: PMC3639970
Gene lists read by software from the paper's tables and supplementary files (Rummagene). Names were converted to human gene symbols, whatever the organism studied; row order is not kept.

Column: pone.0063147.pdf-0-Unnamed_0
Genes (9): CCL22 GDF15 IL11 IRAK2 CXCL8 IRF1 SOD2 VEGFA IL32

Column: pone.0063147.s005.docx-0-Gene
Caption: The expressional fold-changes of selected DNA damage repair genes after infection are shown in **Table S3**  DNA damage repair genes identified by microarray analysis. Selected genes are shown. The table shows expressional fold change of these genes in MKN74 cells infected with E. faecalis for 24 hours and 5 days. Difference of means = difference in arbitrary expressional level of control cells and infected cells. * = P value <0.05.(DOCX)  Click here for additional data file
Genes (8): PMS2 MSH6 ATR MLH3 PMS1 ATM NEIL3 MSH2

Column: pone.0063147.s004.docx-0-Gene_Symbol
Caption: examined in the gastric cell line; however, expression was not affected by the infection (**Table S2**)  Expressional levels and fold change of the seven NADPH family members in MKN74 cell cultures during 24 hrs and 5 days of infection with E. faecalis . The phagocyte NADPH oxidase (NOX2) has six homologs: NOX1, NOX3-5 and DUOX1-2, constituting the NOX family of NADPH oxidases.(DOCX)  Click here for additional data file
Genes (6): DUOX1 NOX3 NOX5 DUOX2 NOX1 NOX4
